Paper: PMC11273973
Source: Rummagene, which extracts columns of genes from supplementary tables. Genes are given as human symbols even where the study used another organism, and not in the table's order.

Column: biology-13-00530.nxml-Table_3-Symbol
Genes (35): SLC30A6 NHERF1 SLC5A1 SLC30A9 SLC13A5 SLC26A6 SLC9A9 SLC22A5 SLC30A7 SLC39A9 SLC9A2 SLC22A6 SLC22A3 SLC8A1 SLC12A2 SLC8A2 SLC30A5 SLC5A3 SLC9A8 SLC10A2 SLC41A1 SLC22A8 SLC39A11 SLC12A9 SLC10A6 SLC5A8 SLC12A6 SLC30A1 SLC4A1 SLC10A3 SLC30A2 SLC39A1 SLC40A1 SLC26A11 SLC4A10
